Paper: PMC5832002
Gene lists read by software from the paper's tables and supplementary files (Rummagene). Names were converted to human gene symbols, whatever the organism studied; row order is not kept.

Column: ncrna-03-00008.nxml--Overlapping_Gene_Ensembl_ID; ncrna-03-00008.nxml--Overlapping_Gene_Symbol
Caption: (4233) of these being enriched, 4.3% (200) being unvaried, and 4.0% (186) being depleted. **Table 1**  The 30 most expressed circular RNAs (circRNAs) with annotations, estimated expression levels (reads per million mapped reads; RPM), enrichment group in Hansen et al. [24], validation reported in circBase, and references of studies that validated specific circRNAs. E = enriched, U = unvaried, NA = not assayed, VAL = validatedHIPK3SLC8A1CORO1CSPECC1VAMP3SMARCA5SETD3UBXN7|RNU6-1279P|RN7SL434PASAP1CFLARXPO1MAN1A2RNF13N4BP2L2RP11-21J18.1|ANKRD12USP25ZNF609FBXW7KLHL8LPAR1GSE1RELL1CDYLFCHO2FAM13BPSEN1FGD4ESYT2PROSC
Genes (27): FBXW7 PLPBP KLHL8 ZNF609 FAM13B PSEN1 RELL1 USP25 LPAR1 VAMP3 MAN1A2 FGD4 ESYT2 HIPK3 CFLAR SLC8A1 CORO1C N4BP2L2 CDYL GSE1 ASAP1 FCHO2 SMARCA5 SETD3 XPO1 SPECC1 RNF13
